Paper: PMC9898496
Source: Rummagene, which extracts columns of genes from supplementary tables. Genes are given as human symbols even where the study used another organism, and not in the table's order.

Column: 41421_2023_519_MOESM2_ESM.xlsx-Sheet1-Supplementary_table_S1_Primer_sequences_for_RT-qPCR
Caption: the reference gene GAPDH. qPCR primers for tested genes are listed in Supplementary Table **S1**  Supplementary Table S1
Genes (6): GAPDH, TEX14, GATA6, SYCP3, TFAP2C, NANOS3
